Source: Rummagene, which extracts columns of genes from supplementary tables. Genes are given as human symbols even where the study used another organism, and not in the table's order.

Genes (439): ABCA5, ABCA7, ABCB1, ABCB4, ABCB9, ABHD18, ACACB, ACOT7, ACOXL, ACSL6, ACYP2, ADCY5, ADGRB1, ADHFE1, ADM, AKAP3, AKR1E2, ALDOC, ALPK2, AMPD3, ANGPT1, ANKMY1, ANKRD1, ANKRD16, ANKRD37, ANKRD6, ANO5, ANOS1, ANXA5, AOPEP, AP1S2, APLP1, APP, ARHGAP24, ARHGEF28, ARK2C, ARMH4, ARV1, ASAH1, ASPA, ATOSA, ATP2C2, ATP8B4, AXIN2, BCL2L1, BICD1, BIRC3, BMERB1, BNIP3, BST1, C1QL1, CA13, CA9, CACNB2, CACNG6, CADM1, CALHM5, CALY, CAP2, CBX7, CCDC136, CCDC148, CCDC78, CCKBR, CCL5, CCN3, CCND1, CCNI2, CD59, CD68, CD93, CDH13, CDKN1A, CDO1, CELSR3, CEMIP, CEP126, CFAP119, CFAP210, CHRDL1, CHSY3, CIMIP2B, CNNM2, CNTNAP5, COCH, COL11A1, COL11A2, COL26A1, COL8A2, CORO6, COXFA4L2, CPA4, CRYAB, CSPG5, CTNNA3, CTSS, CUBN, CX3CL1, CXCL8, CYP26B1, CYTH3, DBNDD2, DHDH, DHRS11, DHRS2, DIAPH2, DIPK1C, DLX1, DMC1, DMD, DNAAF1, DNAAF3, DNAH5, DNAJB4, DOCK3, DOCK8, DOK2, DOK7, DTNA, DUSP10, DUSP22, DYSF, DZANK1, ECE1, ECM1, EDIL3, EDN1, EEPD1, EFHC1, EGLN3, ELOVL4, EMCN, ENOSF1, EPHX1, ERO1A, EXD1, EYA4, FAM117B, FAM174A, FAM184A, FBP1, FBXO27, FBXW12, FGF10, FGF22, FGFRL1, FGL2, FKBP1B, FLT1, FMN2, FMOD, FN1, FNDC1, FOXF1, FOXF2, FREM1, FST, FZD9, GABARAPL2, GALNT1, GALT, GAS6, GCNT4, GDF6, GNAI1, GPC2, GPR34, GPR82, GREM2, GYG2, HAPLN3, HARBI1, HCN2, HDAC9, HEPHL1, HGFAC, HOXA13, HRH2, HS3ST2, HSD17B14, HSPB1, HTR2A, HYAL1, HYKK, ICA1, IDO1, IGF1R, IGFBP2, IGFBP3, IGFLR1, IGSF9B, IL16, INA, INAFM2, INHBA, IRS2, IRX3, ISM1, ITGA1, ITGA2, ITGA6, ITGA8, ITGB1BP2, ITGB3, ITGBL1, JADE1, JAG2, JMJD6, JPH1, KCNG1, KCNMA1, KCNS3, KCNU1, KCTD21, KDR, KHDRBS3, KIAA1549L, KIF5C, KIF9, KRT80, LAMA3, LCT, LDLRAD2, LGR4, LGR5, LHFPL4, LHX1, LHX6, LIN7B, LIPA, LMAN2L, LPIN1, LRRC15, LRRC4, LRRN2, LTBP1, LTBP2, MAFF, MAPT, MARCHF2, MASP1, MATCAP2, MBOAT2, MDGA1, MDGA2, MECOM, MEOX1, MFGE8, MGARP, MGAT5, MME, MMRN2, MTUS1, MXI1, MYBL1, MYO18B, MYO7B, MYOCD, MYRFL, NCAM1, NCR3LG1, NEFH, NEXN, NHLH2, NID2, NKX2-5, NMRK1, NMUR2, NOTCH3, NPPA, NPTX2, NR4A2, NRL, NSUN7, NTN1, NTN4, NTSR1, NUDT16, NWD1, NXPH3, NXPH4, OPRL1, OSBPL3, P3H2, P4HTM, PAG1, PAIP2B, PAPPA, PAX9, PCDH17, PCDHB2, PCSK7, PDE1A, PDE1C, PDE3A, PDLIM5, PDZRN4, PFKFB3, PGLYRP2, PGM2L1, PGR, PHYHIPL, PID1, PIK3IP1, PIP4P2, PLCL1, PLCXD2, PLEKHA2, PLPP1, PLPP3, PLXNA2, PNCK, PODN, POPDC1, POPDC3, PPM1H, PPP1R16B, PPP1R3C, PPP1R3D, PPP2R2B, PREP, PRKAA2, PRRT3, PRSS53, PRUNE2, PTGS2, PTHLH, PTN, PTPRB, PTPRD, PTPRR, QSOX1, RAB20, RAB29, RAB40B, RALGPS2, RAP1GAP2, RBM11, RCAN1, RDH10, RELN, REM1, REP15, RGS2, RIIAD1, RIMKLA, ROM1, RTN1, RUSC2, SAA1, SCARF1, SCN1B, SCN2B, SCN3A, SCN4B, SCX, SEMA5B, SEMA7A, SEPTIN5, SGCA, SIAE, SLC14A1, SLC16A3, SLC1A7, SLC25A23, SLC25A35, SLC26A11, SLC2A12, SLC2A6, SLC45A1, SLC46A3, SLC8A3, SLC9A7, SNX32, SORBS1, SORBS2, SOSTDC1, SPINK2, SPMIP1, SPRY4, SRPK3, ST8SIA2, STC2, STOM, SULT4A1, SUSD5, SVIP, SYTL2, TBX15, TBX20, TDRP, TEC, TENM2, TF, TGFB2, THBS1, TIE1, TIMP1, TIPE3, TMC8, TMEFF2, TMEM100, TMEM140, TMEM169, TMEM190, TMEM231, TMEM38A, TMEM62, TMOD1, TNFRSF19, TPM1, TPM2, TRAPPC3L, TRIML1, TRPC4, TRPM3, TRPM5, TSC22D3, TSTD1, TTBK1, TTC23L, TTC24, TTN, TUBA4A, TUBB4A, UACA, UNC45B, VCAM1, VCAN, VIL1, VWA1, VXN, WHRN, WNT2, WNT5B, WNT9B, ZCWPW2, ZNF550, ZNF774
Column: 41598_2025_30633_MOESM1_ESM.xlsx-Supplementary_Table_5-external_gene_name; 41598_2025_30633_MOESM1_ESM.xlsx-Supplementary_Table_5-gene_symbol

Genes (506): ABCC9, ABI3BP, ACKR4, ACP5, ACSF2, ACSL5, ACVRL1, ADAMTS14, ADAMTS4, ADAMTS7, ADAMTS9, ADCY3, ADGRA2, ADGRL2, AFAP1L2, AIPL1, ALDH16A1, ALDH1A3, ALDH1L1, ALDH5A1, ALPK3, AMOT, ANGPT4, ANGPTL1, ANK1, ANKLE1, ANLN, AOC3, APBA2, APOL5, ARAP2, ARHGAP28, ARHGEF26, ARHGEF39, ARHGEF5, ARMCX2, ARMCX4, ARSI, ASPHD1, ASPM, ASTN1, ATP8A2, ATP9A, ATRNL1, AURKA, AURKB, B3GNT5, B3GNT9, BMP6, BNC1, BRCA2, BRIP1, BST2, BUB1, BUB1B, C2, C3, CARD10, CAVIN4, CCDC149, CCDC150, CCDC8, CCNA2, CCNB2, CCNB3, CCNF, CCSAP, CD36, CD82, CDC20, CDC25B, CDC25C, CDC42EP5, CDC45, CDC6, CDCA2, CDCA3, CDCA4, CDCA5, CDCA8, CDH17, CDK1, CDK2, CDK4, CDKN2C, CDKN3, CDON, CDT1, CENPA, CENPE, CENPF, CENPH, CENPL, CENPM, CENPN, CENPO, CENPT, CENPU, CENPW, CEP128, CEP55, CERKL, CHAF1A, CHDH, CHL1, CHRD, CHTF18, CIP2A, CIT, CKAP2L, CLSPN, CLSTN2, CMBL, CMTM3, CNTFR, COBL, COL14A1, COL24A1, COL4A5, CPLX2, CPXM1, CPZ, CREB3L1, CROCC2, CRTAC1, CTHRC1, CTNND2, CTPS2, CTSC, CXADR, CYB561D2, CYP1A1, CYRIA, DCK, DEF6, DEPDC1, DES, DHDDS, DHRS3, DIAPH3, DLGAP5, DNA2, DNPH1, DOCK11, DOCK2, DOCK5, DPT, DRAM1, DSN1, DSP, DTL, E2F7, E2F8, EBF3, ECT2, EDARADD, EFEMP1, EFEMP2, EFS, ELN, ENTPD2, ENTPD7, ENTREP1, EPHA3, EPHB2, ERAP2, ERCC6L, ESCO2, ESPL1, EVA1C, EXO1, EYA2, F11R, FABP3, FADS1, FAIM2, FANCD2, FANCI, FANCM, FBLN1, FBLN7, FBN2, FBP2, FBXO5, FCGRT, FEN1, FERMT1, FEZ1, FILIP1, FLRT2, FOXM1, FRAS1, FRMD3, FRZB, FXYD6, GABBR2, GABRA3, GALNT17, GAP43, GAS2L3, GAS7, GATA5, GEM, GEN1, GFRA2, GMNN, GRIP1, GTSE1, H2AX, HASPIN, HJURP, HMCN1, HMGB2, HMGB3, HMMR, HOXA3, HROB, HTRA3, ICAM2, IGDCC4, IGFBP5, IL17RB, IL18R1, IL1R1, IL33R, ILDR2, INCENP, INSIG1, IQGAP2, IQGAP3, ISLR, ITGA4, KALRN, KCNK6, KCNQ2, KIF11, KIF14, KIF15, KIF18B, KIF20A, KIF20B, KIF21B, KIF22, KIF23, KIF24, KIF2C, KIF4A, KIFC1, KLF4, KLHL13, KLK4, KNL1, KNSTRN, KNTC1, KRT18, KRT3, KRT84, KSR1, LAMC3, LCN2, LDLR, LDLRAD3, LMNB1, LPL, LRFN4, LRP3, LRRC17, LRRN4, LRRN4CL, LSP1, LY6E, MACROH2A2, MAFB, MAML3, MAN1C1, MAOA, MAPK13, MASTL, MATN3, MBP, MCAM, MCM10, MCM2, MCM3, MCM4, MCM5, MDFI, MELK, MFAP2, MFAP4, MGP, MGST1, MIS18A, MIS18BP1, MKI67, MND1, MOXD1, MST1R, MT2A, MTFR2, MXRA5, MYBL2, MYBPC2, MYRF, NCAPD2, NCAPG, NCAPG2, NCAPH, NDC80, NDE1, NEK2, NFIA, NIBAN1, NNMT, NPPC, NPY1R, NSD2, NT5DC2, NUF2, NUSAP1, OAF, OCA2, OIP5, OLFML3, ORC1, ORC6, OSR1, PALM, PARPBP, PAX8, PBK, PDE1B, PDE3B, PDGFD, PDGFRA, PDGFRL, PECAM1, PFAS, PHEX, PIEZO2, PIF1, PIM1, PIMREG, PIWIL4, PKDCC, PKMYT1, PKNOX2, PLA2G7, PLAU, PLB1, PLCG2, PLEKHG4, PLK1, PLK4, PLPP4, POFUT3, POLA2, POLE, PPP1R14A, PRC1, PREX1, PRPH, PRR11, PRR5, PRRG1, PRTFDC1, PSD4, PTCHD1, PTGES, PTGFR, PTMA, PYCR1, RAB27A, RACGAP1, RAD51, RAD51AP1, RAD54L, RARB, RARRES2, RASGRP2, RAVER2, REEP4, RELL1, RERG, REXO5, RFC4, RFTN2, RGMA, RGS16, RGS17, RIN3, RMI2, RNASEH2C, ROR1, RPL22L1, RPP25, RRM2, RSPO3, RTKN, S1PR3, SACK1D, SAMD11, SASS6, SCD, SDK1, SELENBP1, SELENOP, SEMA3B, SEMA5A, SEMA6D, SEPTIN4, SERPING1, SETBP1, SFRP4, SGO1, SHCBP1, SHTN1, SIVA1, SKA3, SKP2, SLC11A1, SLC12A7, SLC16A14, SLC39A8, SLC43A1, SLC43A3, SMC1A, SMC2, SMTN, SMTNL2, SNED1, SNTB1, SORBS3, SORCS2, SOX12, SPARCL1, SPC24, SPC25, SPHK2, SPON1, SREBF1, SREBF2, ST3GAL4, STAC2, STEAP3, STIL, STMN1, STON2, STOX1, SUSD2, SYNE2, TACC3, TAF9B, TAGLN3, TCAF1, TCF19, TEAD4, TENM3, TGFBI, TGFBR3, TGM2, THSD4, TK1, TMEM132E, TMEM176A, TMEM176B, TMEM63C, TMPO, TMT1A, TNFRSF13C, TNFRSF14, TNFRSF1B, TNS3, TONSL, TOP2A, TPX2, TRAIP, TRAPPC6A, TRIL, TRIP13, TROAP, TSHZ2, TSPOAP1, TTK, TTYH3, UBA7, UBE2C, UCP2, UHRF1, USP1, VASN, VWCE, VWF, WDR62, WFIKKN2, WT1, XKR5, YIF1B, ZC3HAV1L, ZNF385A, ZNF385B, ZNF423, ZNF503, ZNF532, ZNF608, ZWINT
Column: 41598_2025_30633_MOESM1_ESM.xlsx-Supplementary_Table_6-external_gene_name; 41598_2025_30633_MOESM1_ESM.xlsx-Supplementary_Table_6-gene_symbol

Genes (35): CCND1, CD44, CDC20, CDK14, CEMIP, COL11A1, COXFA4L2, CRYAB, DIAPH2, DIAPH3, DPYSL2, EDIL3, FRZB, GFPT2, GPC6, HMGB2, HSPB1, IGFBP2, IGFBP7, IL33R, INPP4B, KRT3, KRT31, OGN, PAPPA, PDLIM5, PTGES, PTPN22, PTX3, RRM2, S100A5, STMN1, TGM2, TIMP1, TINAGL1
Column: 41598_2025_30633_MOESM1_ESM.xlsx-Supplementary_Table_12-Unnamed_0

Genes (38): CCND1, CD44, CDC20, CDK14, CEMIP, COL11A1, COXFA4L2, CRYAB, DIAPH2, DIAPH3, DPYSL2, EDIL3, FN1, FRZB, GFPT2, GPC6, HMGB2, HSPB1, IGFBP2, IGFBP7, IL33R, INPP4B, KRT3, OGN, PAPPA, PDLIM5, PLA2G7, PTGES, PTPN22, PTX3, RRM2, S100A5, SEC61G, SFRP2, STMN1, TGM2, TIMP1, TINAGL1
Column: 41598_2025_30633_MOESM1_ESM.xlsx-Supplementary_Table_12-gene

Genes (18): CCND1, CDC20, CDKN1A, COL11A1, COXFA4L2, CRYAB, DIAPH3, FBLN1, IGFBP2, ITGA2, MYBL2, PTN, RACGAP1, RRM2, STMN1, TIMP1, TK1, ZNF608
Column: 41598_2025_30633_MOESM1_ESM.xlsx-Supplementary_Table_13-Unnamed_0

Genes (13): CCND1, COL11A1, COXFA4L2, FBLN1, HPCAL1, IGFBP7, ITGA2, MYBL2, PTN, RRM2, STMN1, TGFB2, TK1
Column: 41598_2025_30633_MOESM1_ESM.xlsx-Supplementary_Table_16-external_gene_name; 41598_2025_30633_MOESM1_ESM.xlsx-Supplementary_Table_16-ensembl_gene_id

Paper: PMC12783114
